Gene lists read by software from the paper's tables and supplementary files (Rummagene). Names were converted to human gene symbols, whatever the organism studied; row order is not kept.

Genes (12): CISH B3GALT6 DSE SLC39A13 CHST14 C1R ZNF469 B4GALT7 COL5A2 AEBP1 PRDM5 LZTS1
Column: v1.xml-TABLE_1-Molecular_biology_of_Ehlers-Danlos_syndromes

Paper: PMC7785693
